Paper: PMC12875866
Gene lists read by software from the paper's tables and supplementary files (Rummagene). Names were converted to human gene symbols, whatever the organism studied; row order is not kept.

Column: 41375_2025_2817_MOESM13_ESM.xlsx-Table_S3-Unnamed_0
Genes (13): CD14 CD19 CD33 CD34 CD38 CD4 CD58 CD8A HLA-DPB1 ICAM1 ICAM2 KIT PTPRC
